Paper: PMC12009781
Source: Rummagene, which extracts columns of genes from supplementary tables. Genes are given as human symbols even where the study used another organism, and not in the table's order.

Column: 10142_2025_1598_MOESM1_ESM.docx-11-Biomarker
Genes (6): CRP TYK2 ADA CXCL13 TCL1A CXCL5
